Paper: PMC12064795
Source: Rummagene, which extracts columns of genes from supplementary tables. Genes are given as human symbols even where the study used another organism, and not in the table's order.

Column: 41389_2025_558_MOESM1_ESM.pdf-2-Genesymbol
Genes (24): ALG2, ASPH, ATL3, CCDC32, CCNY, CFL2, CPA4, DYNLT3, EMC1, EMP1, KIF3B, MREG, MRPL27, REPS2, RPS23, SHMT2, SHROOM3, SKI, SPECC1, SYNCRIP, TIMM17A, UHMK1, VPS35, XK

Column: 41389_2025_558_MOESM1_ESM.pdf-3-Genesymbol
Genes (24): AKAP12, ARID5B, ATXN1, BTF3L4, CHMP2B, FILIP1L, GBP1, GBP2, IVNS1ABP, KCTD20, KRT13, MEOX1, NAV2, OLR1, PGM2L1, PLEKHB2, RECK, SLC2A3, STON1, TAGLN, TMEM170B, TMT1A, TPK1, WNT5A
